Paper: PMC2919438
Source: Rummagene, which extracts columns of genes from supplementary tables. Genes are given as human symbols even where the study used another organism, and not in the table's order.

Column: 1755-8794-3-31-S3.XLS-Sheet1-Unnamed_7
Caption: four independent experiments, RNA was extracted from control, directly irradiated, and bystander IMR-90 fibroblasts **3**  Additional file 3Class comparison of genes differentially expressed 30 minutes after bystander irradiation  Click here for file
Genes (281): KCNJ15, ZRANB2, IFITM2, ZNF165, TESC, SLC7A11, PTX3, IL6, LOXL4, CDC42EP3, IRAG1, FMO3, C8orf34, PTGIS, ACTA2, FIBIN, WFDC1, TNFAIP3, CFP, KBTBD8, HSPB1, ARMC6, CRMP1, ITGA9, FRY, TP53I11, TNFRSF1A, TOX, MT1X, TM4SF1, CD55, ANXA6, TCIM, C2CD4B, LOXL2, LRP1B, TMEM38B, PTGES, CXCL3, FAM149A, TNFSF9, CD36, APP, NCF2, ZC3H12A, PCSK1, POPDC3, ANO1, ARSI, BMPER, TMEM156, MMP3, MATN2, TRIM23, FAM241B, MMP1, MIDN, LMNB1, SERPINB2, SRXN1, MCTP1, MRGPRF, MT1G, PPARGC1A, VNN2, TXNIP, MT1E, TUT7, DNAJB4, ABHD3, GAS7, C9orf72, ADAMTS8, PLCE1, MT1F, ERN1, SULF1, IL1A, APOA1, SFXN2, NF2, TTLL7, FBLIM1, STARD5, FLNB, GADD45A, MT1B, SPAG9, MFHAS1, SDS, INSIG1, WARS1, TEAD4, OSM, CTSS, HES1, ADAT2, PLA2G4C, SDE2, EPHA4, SLC6A15, EIF4EBP1, PDLIM2, SAT1, ALPK2, ERO1B, TIPARP, THY1, PODNL1, NFKBIZ, HSD17B6, ACTG2, ADAD2, FAM178B, CHRDL2, FAM20A, PDK4, LRRC32, PSMD12, CNTNAP3, ACSL5, CARHSP1, GDF15, SLC1A7, USP36, CAVIN1, N4BP2, FXYD1, CXCL5, MAP3K6, FGF2, OSR1, LMOD1, NCKIPSD, MT1M, MT2A, NRP2, BCL2A1, TXNRD1, CXCL12, BMP4, IL13RA2, AFF1, ITGB3, USP44, PLEKHA2, FBLN5, WWOX, CPA4, TAAR5, TBC1D2B, UBL3, G0S2, GJA3, TUBB2B, PDE5A, DOCK5, MYH11, CAMK2N1, TDRD10, TSLP, SLC38A4, KYNU, CREB5, FKBP10, ZC3H12C, DNAJA4, LAMA4, ADGRA2, PGM5, DUSP2, VSIR, JPH2, GAREM1, SOCS1, CCN4, PLA2G4A, GDNF, EMP1, SMAD6, MT1A, EAF1, EEF1A2, TMEM33, GK, CTSZ, PTGS2, KCNH2, B4GALT2, LSM14B, PODN, LIMS2, IL1B, MT1H, PHGDH, MT-ND2, MRTFA, CXCL1, TMEM130, SYNPO, ASL, GLIS3, SLCO2A1, DHRS2, REL, BIRC3, MAN1C1, ALOX5AP, INHBA, C4B, SLC2A13, C7, EGR4, SOD2, EGR2, SLC16A6, CSRP1, BCAN, GDF10, LCE1C, TTLL11, CD69, NAMPT, LFNG, WNT16, HSD11B1, SAPCD2, DDX43, TRNP1, CCK, PHEX, SLC19A2, FNDC1, TPM2, PKNOX2, HSP90AA1, LPXN, SCUBE3, PYCR1, COL5A1, TMPRSS9, OSGIN2, PPP1R15A, ADGRG1, CXCL2, CXCL8, NXN, NPM3, SIX1, SNCA, TNC, FMO2, HSPH1, TYRO3, CXCL10, TNFAIP6, MAFG, PNPLA8, LAMB3, PCMTD1, GALNT16, GCH1, SDCBP, PDLIM1, RSU1, CEMIP, ME1, OLFML3, KRT34, MMP10, RHOJ, ABHD17C, IER3, PARVA, RABGGTB, ADRA1B, TDO2, BHLHE41, TSPAN18, FARP1, IL18R1

Column: 1755-8794-3-31-S1.XLS-Sheet1-Additional_file_1_Low_density_array_assay_information
Caption: TaqMan array (Life Technologies, Foster City, CA) was designed using validated assays (additional file **1**)  Additional file 1PCR assay information  Click here for file
Genes (75): CXCL3, IL11, IL13RA2, PTGER1, CXCL2, ATF3, SLC7A11, PTGES, CXCL1, CARD9, SLC19A2, IL33, SOCS1, CDKN1A, MMP3, GAS2, DKK1, DUSP2, TNFAIP3, GADD45G, COL6A2, TAB1, ITGA2, DNAJC4, ZNF484, DES, COL5A1, POU5F1, GJA1, MT1H, FAS, GDF15, MT1X, CXCL6, MDM2, KYNU, GADD45B, CLDN1, IER3, GADD45A, CXCL5, ODC1, SLC30A1, BMP2, PCNA, IL1A, SLC2A13, CXCL10, IL6, SERPINB2, PTGFR, DDB2, IL18R1, ALOX5AP, VTN, SOD2, MMP1, COL15A1, GDNF, ITGB3, ICAM1, SLC16A6, CXCL8, FGF2, LIF, HSPH1, GJB2, MMP10, PTGS2, IL1B, FDXR, BCL2A1, IGF1, EIF4EBP1, LAMB3

Column: 1755-8794-3-31-S2.XLS-Sheet1-Unnamed_7
Caption: differentially expressed (p < 0.005 and false discovery rate (FDR) < 5%; additional file **2**  Additional file 2Class comparison of genes differentially expressed 30 minutes after direct irradiation  Click here for file
Genes (449): IFITM2, SULF1, IFNE, INPP4B, SAT1, MT1G, ESF1, COXFA4L3, PHGDH, CHRDL2, ACAP2, WNK1, MT1A, GLIS3, GCH1, AFF1, LCE1C, CARHSP1, COL15A1, TNFAIP6, SPSB4, EGR2, SPRTN, BEX2, MAFG, IER3, CHORDC1, FAIM2, TXNIP, TAX1BP3, PBX2, TESC, ZNF484, GPR68, MT-ND2, SOD2, GPR32, KBTBD8, ADGRA2, PDLIM1, SCARA5, CD36, DHRS2, ABHD17C, TMEM176A, ADGRG1, FXYD1, RNF207, MRTFA, CDC42EP4, SLC1A3, DNAJA4, OR2H1, RPA4, HAND2, DDX43, B4GALT2, MAB21L2, ACTN3, PTPRE, CCK, ZC3H12A, ZNF175, TMEM38B, ATP1B1, FGF3, KYNU, C4B, PSMD14, ST6GALNAC6, SMG1, PRIMA1, SLC39A14, SMG9, USP18, CNTNAP3, SLC1A7, HSD17B1, TMEM119, RHOJ, SOCS1, G6PD, NDE1, CSDC2, DUSP2, TINCR, KCNK2, N4BP2, ZBTB20, NCF2, EIF4EBP1, CD151, LARP4, SF3A2, ERO1B, RGMA, COQ8B, PLK3, PHEX, VTI1A, METTL21A, GK, ACHE, KRT3, PARP14, INSIG1, KIRREL1, MX2, HMGCS1, SLC30A1, EMP1, BMP4, PTGIS, RGS16, IRX5, PTPA, BMPER, HSD11B1, DCAF13, PITX1, CXCL12, VAT1L, CD55, SBNO1, GAREM1, BHLHE41, PDE5A, TBC1D8, ZBTB43, CPA4, CERT1, TUT7, GCLM, FAM131C, DTNA, BMPR1B, HLX, NEFM, PIKFYVE, TNC, C7, OLFML3, PODN, SEMA4D, HSPB6, NXN, RUFY2, C3orf52, MATN2, PDK2, EGR4, POU5F1, FIBIN, LOXL2, RAB1B, BLOC1S6, NFKBIZ, WWOX, IL33, IRAG1, TIPARP, CCDC122, EXOC3L2, COL5A1, RABGGTB, SLC39A8, KRT81, LCE2D, TAOK2, FLNB, CHGB, TNFAIP3, G0S2, CCN4, TMEM33, MT2A, ZCCHC24, SPAG9, PTPRG, HAAO, OLFML2B, FMN1, YRDC, HES1, POLM, UGT2B10, KCNJ15, WARS1, FKBP10, DLST, GAS7, RIN3, SORBS3, TAF13, ANO1, TCL1B, TTLL7, PTX3, MLF1, PCOLCE, ADAM12, SAMD14, PLEK2, TSPAN18, TICRR, LFNG, SLC16A6, BMP1, MMP3, ANXA6, CDHR2, FNDC1, SCUBE3, CDKN2B, SLC7A11, PKNOX2, TNFRSF1A, BIRC3, GDNF, SPATA31G1, ACTA2, CDC42EP1, CLMN, MDM2, EAF1, THY1, PMAIP1, ME1, BCL2A1, TBC1D2B, CTSZ, EXOC8, KLK3, LRP1B, THRA, CXCL10, MRGPRF, BCAN, ATP10D, GGH, HSP90AA1, RBM47, COL6A2, MT1F, PDE4D, TMEM176B, LCE1D, STK4, CREB3L1, PTGER1, MT1X, PDLIM2, TMEM175, SYNPO, RNF144B, TAAR5, NR4A3, DAG1, GDF15, TDP2, CXCL5, LOXL4, GADD45B, WDTC1, MEF2B, PPP1R15A, CREB5, LACC1, MT1M, PLA2G4C, TM4SF1, RASAL3, APP, CCDC77, GTF2I, FMO3, HSPA1A, NKX1-2, CEMIP, INHBA, USP36, USP21, LSMEM1, KLF5, SSBP4, ADAT2, ALPG, TDO2, MAN1C1, C9orf72, CEP20, ABHD3, KCNH2, ERN1, MT1H, ALOX5AP, TMEM156, CXCL3, WFDC10B, CDX2, OSGIN2, SIX1, BTBD2, TMEM130, MCTP1, MED1, SARDH, GNG4, LRRC32, SDCBP, FBXO17, MIDN, S1PR1, PARVA, GADD45A, IL11, CXCL6, TENM4, SLC19A2, ZC3H11A, TAB1, PFKL, CXCL8, MT1E, HUS1B, STK11, FBLIM1, NKTR, CFP, GAS2, PPTC7, C1QTNF1, MMP10, CDH22, SERPINB2, PPARGC1A, SRGN, ATP6V0E2, ZMYM2, GRTP1, PLA2G4A, IL1B, DHRS3, PTGS2, CXCL1, HSPA6, RLIM, PYCR1, DNAJB4, SSBP3, GADD45G, KIF1B, IL6, CDC42EP3, IL18R1, ORMDL3, CALHM2, IGF1, LSM14B, NPM3, CD109, HIVEP2, DDIT4L, DNAJC3, EPHA4, FGF2, RXRA, MFHAS1, CXCL2, POPDC3, ARID3B, KRTAP1-3, FMO2, MXD4, ZC3H12C, TSLP, SLIT3, HSPH1, LIN54, LAMB3, RNF187, LIMK1, PTGFR, SHARPIN, AKT2, CDK5R2, HIC1, TCIM, PSMD12, KRT34, SDE2, ATP6V1C1, GBE1, PDK4, ITGA9, TUBB2B, SLC2A13, DGKZ, PNPLA8, C8orf34, TPM2, MT1B, CTSS, ABL2, TP53I11, COX6B2, MAP3K6, ARSI, USP15, MOSPD3, STMN3, BOD1L1, ZBTB41, JMJD8, ODC1, MED22, TGM2, SMAD6, TPSG1, NAMPT, CAVIN1, CFI, DPP9, DES, SDS, CNST, MMP1, ZRANB2, STARD5, VTN, UBL3, ITGB3, PGM5, FBXL19, OTUD7A, ASCC3, NNAT, IL13RA2, GDF10, TMPRSS9, REL, PODNL1, IQSEC2, C2CD4B, IL1A, LRP8, AP2B1, ATF3, OSR1
